Paper: PMC7499325
Gene lists read by software from the paper's tables and supplementary files (Rummagene). Names were converted to human gene symbols, whatever the organism studied; row order is not kept.

Column: BMRI2020-3574261.nxml--Gene
Caption: 0.0469 in HCC patients with hepatitis virus infection. The detailed results are summarized in **Table 4**  The correlation between MCMs and survival outcomes in hepatic carcinoma based upon the alcohol consumption and hepatitis virus statusMCM2RFSPFSDSSMCM3MCM4MCM5MCM6MCM7
Genes (7): GATM MCM2 MCM3 MCM7 MCM5 MCM4 MCM6
